Paper: PMC9640723 (part 5 of 9)
Gene lists read by software from the paper's tables and supplementary files (Rummagene). Names were converted to human gene symbols, whatever the organism studied; row order is not kept.

Column: 41467_2022_34523_MOESM11_ESM.xlsx-Recurrence_del_genes_conf_90-10q23_31
Caption: by tumor type (Fig. 2c, d; Supplementary Figs. 4f, g and 5a–d; Supplementary Data **9**)  Dataset 9
Genes (16): STAMBPL1, ATAD1, CH25H, LIPN, LIPM, IFIT2, ANKRD22, PTEN, KLLN, LIPA, LIPF, LIPJ, FAS, ACTA2, RNLS, LIPK

Column: 41467_2022_34523_MOESM11_ESM.xlsx-Recurrence_del_genes_conf_90-6q27; 41467_2022_34523_MOESM11_ESM.xlsx-Ovary_del_genes_conf_90-6q27
Caption: by tumor type (Fig. 2c, d; Supplementary Figs. 4f, g and 5a–d; Supplementary Data **9**)  Dataset 9
Genes (132): ABRACL, AFDN, MAS1, ZC2HC1B, SYTL3, RGS17, NOX3, RAET1L, ZBTB2, SASH1, GRM1, C6orf118, PEX3, TMEM181, RAB32, NUP43, PCMT1, VIP, RAET1G, IPCEF1, UNC93A, TTLL2, VTA1, TCP1, MTHFD1L, UST, TIAM2, DYNLT1, HIVEP2, ACAT2, KIF25, SLC22A1, PPIL4, REPS1, SMOC2, NMBR, TAGAP, AGPAT4, LRP11, ADAT2, GPR31, FNDC1, RNASET2, HECA, CLDN20, DCPH1, PHF10, KATNA1, DLL1, MAP3K4, ZC3H12D, CNKSR3, CEP43, IYD, WTAP, PRKN, ESR1, SERAC1, TXLNB, WDR27, AKAP12, SNX9, PSMB1, PDE10A, QKI, FBXO30, TBXT, GTF2H5, CCR6, PRR18, PLEKHG1, SYNE1, C6orf120, ULBP1, ERMARD, OPRM1, SOD2, SHPRH, MYCT1, TULP4, GINM1, TBP, DYNLT2, RPS6KA2, TFB1M, PACRG, THBS2, FRMD1, STXBP5, PDCD2, DACT2, STX11, ADGB, EZR, RMND1, LPA, IGF2R, FAM120B, CITED2, ARID1B, FBXO5, RSPH3, EPM2A, TMEM242, PLAGL1, CCDC170, RAET1E, SCAF8, SLC22A2, PHACTR2, PNLDC1, SUMO4, PLG, ADGRG6, SAMD5, SF3B5, SFT2D1, ZDHHC14, SLC22A3, TAB2, UTRN, LTV1, MPC1, FUCA2, ULBP2, LATS1, MRPL18, AIG1, MTRF1L, ULBP3, SYNJ2, PPP1R14C

Column: 41467_2022_34523_MOESM11_ESM.xlsx-Recurrence_del_genes_conf_90-15q21_1
Caption: by tumor type (Fig. 2c, d; Supplementary Figs. 4f, g and 5a–d; Supplementary Data **9**)  Dataset 9
Genes (261): C15orf62, CCPG1, JMJD7, SLC24A5, CHST14, POLR2M, RHOV, CTDSPL2, AVEN, TEX9, MNS1, ATOSA, DAPK2, PAK6, THBS1, SCG5, PLCB2, SLC12A1, CATSPER2, TJP1, KNL1, CDIN1, GPR176, DNAAF4, ZNF106, LCMT2, GCHFR, SLC12A6, GOLGA8F, PPIP5K1, UBR1, GREM1, KATNBL1, SERINC4, SRP14, HERC2, B2M, PIF1, TPM1, PPIB, TMCO5A, OCA2, GJD2, MYO5C, MAP1A, PRTG, PGBD4, OTUD7A, BUB1B, MAPDA, BNIP2, FOXB1, SQOR, EIF2AK4, CHAC1, ICE2, FBN1, GTF2A2, DNAJC17, DTWD1, VPS39, COXFA4L3, EMC7, USP50, RASGRP1, TMEM62, NUSAP1, ZNF770, TUBGCP4, KNSTRN, SERF2, RYR3, CCNDBP1, C2CD4A, NEDD4, EXD1, PCLAF, GCOM1, PLA2G4F, GNB5, SECISBP2L, CAPN3, DMXL2, AQR, CA12, DUOXA1, RAD51, NDUFAF1, VPS18, LACTB, HERC1, TMEM87A, RPAP1, PLA2G4B, SLC30A4, CCDC9B, EPB42, GOLGA8A, MINDY2, ONECUT1, CEP152, SPRED1, ZSCAN29, TMOD3, VPS13C, C2CD4B, EIF3J, RFX7, APBA2, RAB8B, STARD9, SPG21, SNAP23, JMJD7-PLA2G4B, SCG3, CHRFAM7A, INO80, ARHGAP11B, FAM81A, FBXL22, GOLM2, CGNL1, MGA, RAB27A, DUOX2, EID1, FRMD5, SHC4, SNX1, APH1B, ADAM10, BAHD1, MYZAP, USP8, ARHGAP11A, BCL2L10, ATP8B4, PPP1R14D, ITPKA, TRIP4, MTMR10, CKMT1A, ZFYVE19, TCF12, GANC, FGF7, ARPP19, AP4E1, CCNB2, SORD, PLA2G4E, TRIM69, SEMA6D, RPS27L, AFG2B, ANKRD63, EMC4, RNF111, CTXN2, LTK, TMOD2, GCNT3, LIPC, STRC, LEO1, WDR72, SPTBN5, EHD4, SPPL2A, GABPB1, RORA, MAPK6, KLF13, LRRC57, PLEKHO2, PLA2G4D, LDHAL6B, TIPE3, TGM5, CIAO2A, TRPM1, OIP5, CYP19A1, WDR76, ANKDD1A, DPH6, HAUS2, ALDH1A2, TERB2, HYPK, GOLGA8G, TTBK2, FMN1, CKMT1B, CDAN1, PDIA3, PHGR1, MYEF2, TYRO3, PATL2, CHRM5, MYO5A, UNC13C, DUT, NOP10, DISP2, BMF, NSMCE3, ENTREP2, COPS2, ACTC1, USP3, GATM, GALK2, TLN2, HDC, SLC28A2, RPUSD2, CCDC32, LPCAT4, BLOC1S6, FSIP1, PIGB, DUOXA2, SPINT1, TGM7, CHRNA7, CSNK1G1, FAM227B, PYGO1, MAPKBP1, GOLGA8B, ZNF280D, OAZ2, MTFMT, ANXA2, MFAP1, DLL4, NUTM1, FAN1, TRPM7, AQP9, SLC27A2, TP53BP1, MEIS2, RMDN3, LYSMD2, SLTM, IVD, GLDN, RBPMS2, ELL3, ZNF609, DUOX1, SNX22, SPG11, RTF1, SHF, RSL24D1, TSLIG3B, MYO1E

Column: 41467_2022_34523_MOESM11_ESM.xlsx-Recurrence_del_genes_conf_90-1p21_2
Caption: by tumor type (Fig. 2c, d; Supplementary Figs. 4f, g and 5a–d; Supplementary Data **9**)  Dataset 9
Genes (392): MSH4, PCSK9, ABCD3, COL24A1, PARS2, FNDC7, DNAI3, MRPL37, UBL4B, F3, ZRANB2, SYDE2, GIPC2, FAM151A, TTC39A, TRIM45, SLC5A9, RPE65, CLCA4, NBPF6, SERBP1, CD101, SLC25A24, LEPROT, GNG5, DEPDC1, PHTF1, TRMT13, JAK1, SRSF11, ELAPOR1, RPAP2, INKA2, MIER1, PALMD, RUMY2, GLMN, GBP1, ACOT11, FRRS1, FNBP1L, PSRC1, SASS6, TTF2, CYB5R5, GBP2, ODF2L, PPM1J, ZYG11B, AMY2A, AHCYL1, SYCP1, NBPF4, AKNAD1, SLC6A17, AK4, WARS2, UBE2U, DHCR24, GDAP2, DYNLT5, PLPPR5, OLFML3, TSHB, CDC14A, FOXE3, TMEM167B, BCAR3, NRAS, FUBP1, INSL5, CFAP276, SLC30A7, GFI1, IFI44, PTPN22, ROR1, C1orf52, CD2, KCNA10, JUN, AMY1C, TRIM33, ZNF326, STIL, NEXN, USP1, AGL, DPYD, GSTM1, TMED5, AGBL4, DOCK7, LDLRAD1, USP33, CNN3, CTTNBP2NL, TAFA3, FGGY, MTF2, L1TD1, HSD3B1, ECHDC2, TACSTD2, MYBPHL, GBP5, PKN2, NGF, MAN1A2, SLC44A3, LRRIQ3, CPT2, DIO1, SSBP3, TMEM59, AMY1A, TTC4, PTGER3, ANGPTL3, GPX7, MYSM1, CMPK1, TCEANC2, TENT5C, OLFM3, CELSR2, DIPK1A, ANKRD13C, LRIF1, ATP5PB, LRIG2, ORC1, HENMT1, SLC35A3, HAO2, ZYG11A, SIKE1, LHX8, FAF1, C1orf141, GSTM5, CC2D1B, S1PR1, PATJ, CSF1, RNPC3, TTC22, PRKAA2, CDC7, ZNF644, ALG14, PLPP3, BARHL2, ADORA3, MAB21L3, HOOK1, DAB1, TBX15, FPGT, GSTM2, DCLRE1B, RAP1A, CRYZ, DDX20, FPGT-TNNI3K, CYB561D1, DPH5, SLC71A1, CLCA2, DENND2C, GNG12, ZNF697, LRRC39, ADGRL4, WDR47, EFCAB7, TAF13, IL12RB2, ATXN7L2, AP4B1, PGM1, WDR77, TNNI3K, C8B, CZIB, CCN1, RABGGTB, WLS, LEPR, ERICH3, IFI44L, CD53, LRRC8D, AMY2B, RPF1, CTH, SCP2, TLCD4-RWDD3, CCDC18, SPATA6, CLCA1, GBP3, IGSF3, PRPF38A, CYP2J2, BSND, GBP4, GPR61, SGIP1, DMRTA2, KANK4, OSBPL9, RNF11, SORT1, PROK1, KCND3, LAMTOR5, BCL10, LRRC8B, DNAJC6, RWDD3, PDE4B, ST7L, ARHGAP29, PRKACB, RTCA, SYT6, ITGB3BP, NHLH2, CEPT1, TMEM61, MIGA1, ACADM, ZNHIT6, ASB17, CTBS, DNASE2B, ALG6, DRAM2, CIMAP2, VANGL1, LRRC40, DNAI4, EVI5, SSX2IP, ADAM30, STXBP3, VCAM1, C1orf146, ALX3, EPS8L3, DNTTIP2, RHOC, OMA1, HIPK1, YIPF1, MCOLN2, SLC1A7, DIRAS3, ST6GALNAC3, MROH7, CASQ2, SLC22A15, DBT, GNAI3, BTBD8, GBP6, TYW3, ZZZ3, AMPD2, REG4, ATG4C, DDAH1, SYPL2, CSDE1, USP24, GADD45A, IFT25, CDKN2C, AMPD1, SLC16A1, RAVER2, LRRC7, PLPPR4, TUT4, BTF3L4, PHGDH, OVGP1, ADGRL2, TTLL7, FYB2, DR1, SHISAL2A, TGFBR3, TM2D1, VTCN1, EEIG2, FOXD2, HFM1, PRMT6, PTGFR, SLC44A5, EXTL2, GSTM3, WDR3, KYAT3, DMRTB1, EPHX4, ABCA4, GCLM, AMIGO1, BRDT, LPAR3, NRDC, TSPAN2, SAMD13, C8A, ATP1A1, CHI3L2, C1orf185, PODN, HMGCS2, AMY1B, PTGFRN, ELAVL4, BCL2L15, MOV10, HS2ST1, FOXD3, SNX7, GSTM4, DENND2D, WNT2B, PIGK, GPR88, RBM15, AK5, PRPF38B, LRRC8C, SLC35D1, C1orf162, MAGOH, NTNG1, GBP7, MAGI3, NDC1, STRIP1, COA7, RSBN1, ST6GALNAC5, LRP8, BEND5, KCNC4, BCAS2, GTF2B, HSD3B2, C1orf87, SH3GLB1, RAB3B, CIMAP3, GLIS1, TXNDC12, CAPZA1, CHIA, CACHD1, PTBP2, ZFYVE9, NEGR1, COL11A1, SPAG17, RPL5, EPS15, CD58, GPSM2, CLCC1, VAV3, SLC16A4, LRRC42, IL23R, DNAJB4, KTI12, GNAT2, PSMA5, CDCP2, KCNA3, NOTCH2, TLCD4, RBMXL1, KCNA2, NFIA, LMO4, MCOLN3

Column: 41467_2022_34523_MOESM11_ESM.xlsx-Recurrence_del_genes_conf_90-8p23_1
Caption: by tumor type (Fig. 2c, d; Supplementary Figs. 4f, g and 5a–d; Supplementary Data **9**)  Dataset 9
Genes (14): DEFA1, DEFB103B, DEFB104A, DEFA3, DEFB104B, DEFA4, ZNF705G, DEFB103A, FAM90A14, DEFA5, DEFA1B, DEFB109B, SPAG11B, DEFB4B

Column: 41467_2022_34523_MOESM11_ESM.xlsx-Breast_amp_genes_conf_90-1q21_1_1
Caption: by tumor type (Fig. 2c, d; Supplementary Figs. 4f, g and 5a–d; Supplementary Data **9**)  Dataset 9
Genes (8): POLR3GL, TXNIP, HJV, RBM8A, PEX11B, LIX1L, NBPF10, ANKRD34A

Column: 41467_2022_34523_MOESM11_ESM.xlsx-Breast_amp_genes_conf_90-17q11_2
Caption: by tumor type (Fig. 2c, d; Supplementary Figs. 4f, g and 5a–d; Supplementary Data **9**)  Dataset 9
Genes (9): NF1, ATAD5, RAB11FIP4, EVI2B, ADAP2, TEFM, OMG, RNF135, EVI2A

Column: 41467_2022_34523_MOESM11_ESM.xlsx-Breast_amp_genes_conf_90-1q21_2
Caption: by tumor type (Fig. 2c, d; Supplementary Figs. 4f, g and 5a–d; Supplementary Data **9**)  Dataset 9
Genes (6): NBPF15, PPIAL4A, NBPF14, PPIAL4E, PPIAL4F, PPIAL4D

Column: 41467_2022_34523_MOESM11_ESM.xlsx-Breast_amp_genes_conf_90-1p36_21
Caption: by tumor type (Fig. 2c, d; Supplementary Figs. 4f, g and 5a–d; Supplementary Data **9**)  Dataset 9
Genes (6): PRAMEF6, PRAMEF7, PRAMEF22, PRAMEF4, PRAMEF10, PRAMEF8

Column: 41467_2022_34523_MOESM11_ESM.xlsx-Breast_amp_genes_conf_90-6p23
Caption: by tumor type (Fig. 2c, d; Supplementary Figs. 4f, g and 5a–d; Supplementary Data **9**)  Dataset 9
Genes (34): TPMT, CAP2, JARID2, ID4, NUP153, NHLRC1, MBOAT1, PHACTR1, CDKAL1, GMPR, GFOD1, FAM8A1, RNF144B, KDM1B, RANBP9, NRSN1, RNF182, E2F3, TBC1D7, DCDC2, CD83, PRL, DEK, KIF13A, HDGFL1, DTNBP1, NOL7, EDN1, SIRT5, ATXN1, MCUR1, MYLIP, SOX4, RBM24

Column: 41467_2022_34523_MOESM11_ESM.xlsx-Breast_amp_genes_conf_90-17q24_1
Caption: by tumor type (Fig. 2c, d; Supplementary Figs. 4f, g and 5a–d; Supplementary Data **9**)  Dataset 9
Genes (177): HID1, CASKIN2, QRICH2, CD300LD, SLC38A12, CD300LB, DCAF7, LRRC37A3, BTBD17, FBF1, TEN1, NAT9, SMURF2, SRSF2, NHERF1, SMARCD2, MRPL38, FADS6, SUMO2, CPSF4L, ABCA5, CYTH1, AXIN2, SOCS3, CD300LF, H3-3B, RBFOX3, WIPI1, ACOX1, SCN4A, ST6GALNAC1, CACNG5, LIMD2, ZACN, TMEM235, SEC14L1, PSMC5, TK1, VCF1, ABCA8, CDC42EP4, RAB37, CEP95, CD79B, CACNG1, ACE, OTOP3, MAP3K3, SMIM5, ARSG, TEX2, CANT1, SLC25A19, PGS1, KCNH6, TNRC6C, TMC8, CCDC47, EXOC7, WBP2, GALK1, LGALS3BP, ABCA6, ATP5PD, GRB2, GGA3, TSEN54, CDR2L, KCNJ2, ERLN, RGS9, NUP85, DNAH17, MRPS7, SYNGR2, FTSJ3, GPR142, MGAT5B, FDXR, BIRC5, PECAM1, KIF19, GH1, SLC16A6, RPL38, MFSD11, POLG2, TRIM47, CD300E, ABCA9, APOH, CEP112, RNF157, ITGB4, SLC39A11, TACO1, MYO15B, CYGB, DNAI2, SDK2, TIMP2, BPTF, COG1, ENGASE, HELZ, ST6GALNAC2, PRPSAP1, AANAT, SAP30BP, SOX9, SRP68, UBALD2, METTL23, CDK3, MAP2K6, ERN1, ARMC7, TTYH2, CSH2, TANC2, CYB561, GALR2, PRCD, PRR29, CSHL1, UNK, C17orf58, SLC16A5, JPT1, SPHK1, GRIN2C, PSMD12, CACNG4, PRKCA, USH1G, TMC6, ABCA10, KCTD2, UNC13D, UBE2O, AMZ2, OTOP2, PRKAR1A, LLGL2, CD300C, IL40, C1QTNF1, EVPL, GNA13, MXRA7, FAM20A, ICAM2, MRPL58, JMJD6, CD300A, MIF4GD, DDX42, KCNJ16, NT5C, AFMID, TRIM65, MTNAP1, GPRC5C, KPNA2, RHBDF2, GH2, MILR1, RECQL5, USP36, FOXJ1, DDX5, TMEM94, CSH1, PITPNC1, STRADA, SSTR2, NOL11

Column: 41467_2022_34523_MOESM11_ESM.xlsx-Breast_amp_genes_conf_90-5p13_2
Caption: by tumor type (Fig. 2c, d; Supplementary Figs. 4f, g and 5a–d; Supplementary Data **9**)  Dataset 9
Genes (7): C1QTNF3, RXFP3, RAI14, TTC23L, ADAMTS12, SLC45A2, AMACR

Column: 41467_2022_34523_MOESM11_ESM.xlsx-Breast_amp_genes_conf_90-1q42_3
Caption: by tumor type (Fig. 2c, d; Supplementary Figs. 4f, g and 5a–d; Supplementary Data **9**)  Dataset 9
Genes (11): TBCE, TARBP1, RBM34, ARID4B, GGPS1, SLC35F3, COA6, IRF2BP2, B3GALNT2, TOMM20, GNG4

Column: 41467_2022_34523_MOESM11_ESM.xlsx-Breast_amp_genes_conf_90-8q24_21
Caption: by tumor type (Fig. 2c, d; Supplementary Figs. 4f, g and 5a–d; Supplementary Data **9**)  Dataset 9
Genes (213): MAFA, ASAP1, COX6C, SCX, FAM91A1, RSPO2, ZNF517, GRHL2, AZIN1, PHF20L1, ZC3H3, C8orf82, KCNK9, BAALC, KCNQ3, TMEM74, TONSL, TATDN1, RAD21, FER1L6, KHDRBS3, PKHD1L1, MRPL13, SPATC1, SACK1A, DCSTAMP, ST3GAL1, RNF139, NDUFB9, ADCK5, DEPTOR, PPP1R16A, NDRG1, LY6H, ANXA13, AARD, PTK2, LYNX1, EIF3H, SQLE, TSNARE1, TAF2, ZHX1, VPS13B, TRIB1, PUF60, ODF1, DENND3, OPLAH, ADGRB1, SAMD12, ZFP41, COMMD5, PTP4A3, MAPK15, CCDC166, SLC25A32, MTSS1, DERL1, UTP23, LY6E, LRRC14, GSDMC, EXT1, SLC33A2, GPT, NAPRT, ARC, ZFTRAF1, NRBP2, POLR2K, SNTB1, POP1, ZNF696, PLEC, ZFAT, DSCC1, TNFRSF11B, ARHGAP39, MYC, FOXH1, FAM135B, ATAD2, LY6D, MTBP, CYC1, RIMS2, RECQL4, SCRT1, SNX31, ZNF34, GSDMD, ENY2, GPR20, GRINA, EEF1D, PSCA, LYPD2, THEM6, TRHR, SLC30A8, MAL2, TBC1D31, SLA, TYW2, C8orf76, MROH6, POU5F1B, EIF3E, SCRIB, NTAQ1, EXOSC4, HHLA1, JRK, EBAG9, CYP11B1, RGS22, KLF10, WASHC5, CHRAC1, CYRIB, PARP10, CSMD3, TG, ZNF572, RPL8, HAS2, VPS28, GML, SHARPIN, COLEC10, GFUS, DGAT1, C8orf33, ZNF623, ANGPT1, SLURP1, SLC39A4, HSF1, ZNF250, SLC52A2, GLI4, TRAPPC9, EFR3A, GPAA1, ZNF251, DPYS, TMEM65, NCALD, UBR5, OXR1, FZD6, ZNF706, MROH1, NUDCD1, NSMCE2, KLHL38, FBXO32, ZFPM2, SLC45A4, ZNF7, EPPK1, COL14A1, AGO2, DNAAF11, TOP1MT, ABRA, SYBU, ZNF16, TIGD5, OC90, CCN4, CYP11B2, LRATD2, COL22A1, PABPC1, ZNF707, RHPN1, ADCY8, ANKRD46, FBXO43, HGH1, ATP6V1C1, CTHRC1, LY6K, KCNV1, CATSPERQ, GPIHBP1, KIFC2, OSR2, ENPP2, KCNS2, MAF1, LRP12, MED30, NIPAL2, PYCR3, EMC2, SPAG1, RNF19A, DCAF13, TRPS1, FBXL6, BOP1, YWHAZ, LRRC24, SACK1H, RRM2B, WDR97, CPSF1, TMEM71, STK3, ZHX2

Column: 41467_2022_34523_MOESM11_ESM.xlsx-Breast_amp_genes_conf_90-10p15_1
Caption: by tumor type (Fig. 2c, d; Supplementary Figs. 4f, g and 5a–d; Supplementary Data **9**)  Dataset 9
Genes (38): IDI1, NET1, PFKP, KLF6, ADARB2, AKR1E2, USP6NL, AKR1C1, ASB13, SFMBT2, AKR1C8, RBM17, UCN3, PRKCQ, KIN, CALML5, TUBAL3, PITRM1, FBH1, TASOR2, AKR1C4, WDR37, TAF3, IL2RA, ANKRD16, AKR1C2, ITIH2, IL15RA, GDI2, PFKFB3, PROSER2, AKR1C3, ATP5F1C, CELF2, ITIH5, ECHDC3, GATA3, CALML3

Column: 41467_2022_34523_MOESM11_ESM.xlsx-Breast_amp_genes_conf_90-6q13
Caption: by tumor type (Fig. 2c, d; Supplementary Figs. 4f, g and 5a–d; Supplementary Data **9**)  Dataset 9
Genes (11): CGAS, KHDC1L, EEF1A1, OOEP, KHDC1, KCNQ5, DDX43, KHDC3L, SLC17A5, DPPA5, MTO1

Column: 41467_2022_34523_MOESM11_ESM.xlsx-Breast_amp_genes_conf_90-11p15_2
Caption: by tumor type (Fig. 2c, d; Supplementary Figs. 4f, g and 5a–d; Supplementary Data **9**)  Dataset 9
Genes (24): PARVA, C11orf58, BTBD10, USP47, CALCB, PLEKHA7, INSC, DKK3, CSNK2A3, TEAD1, RRAS2, GALNT18, SOX6, PDE3B, FAR1, SPON1, RASSF10, BMAL1, PTH, CYP2R1, PSMA1, CALCA, MICAL2, COPB1

Column: 41467_2022_34523_MOESM11_ESM.xlsx-Breast_amp_genes_conf_90-3p25_3
Caption: by tumor type (Fig. 2c, d; Supplementary Figs. 4f, g and 5a–d; Supplementary Data **9**)  Dataset 9
Genes (50): JAGN1, LMCD1, SUMF1, LRRN1, TATDN2, BRK1, ATP2B2, LHFPL4, ARPC4-TTLL3, TRNT1, SETD5, THUMPD3, PRRT3, GRM7, SSUH2, IL17RE, CAV3, CNTN4, SETMAR, EDEM1, SLC6A11, SRGAP3, FANCD2OS, CNTN6, ARPC4, ITPR1, CRELD1, CIDEC, OGG1, RPUSD3, CRBN, TTLL3, BHLHE40, VHL, EMC3, ARL8B, MTMR14, OXTR, IRAK2, CHL1, IL5RA, FANCD2, CAMK1, TADA3, IL17RC, BRPF1, GHRL, SEC13, RAD18, CPNE9

Column: 41467_2022_34523_MOESM11_ESM.xlsx-Breast_amp_genes_conf_90-6p22_1
Caption: by tumor type (Fig. 2c, d; Supplementary Figs. 4f, g and 5a–d; Supplementary Data **9**)  Dataset 9
Genes (48): H2BC11, BTN1A1, H3C3, H2BC12, H1-4, H2AC4, H4C7, HFE, H2AC6, H1-1, H3C8, H4C3, H4C4, H3C7, SLC17A1, H2AC12, H4C9, BTN3A3, TRIM38, H2BC3, SLC17A2, H1-6, H3C1, H3C4, SLC17A3, BTN3A2, H3C6, ZNF322, PRSS16, H2AC7, BTN3A1, H4C1, H4C6, BTN2A2, H3C2, H1-3, H2BC9, H4C2, H1-2, ABT1, BTN2A1, POM121L2, HMGN4, H2BC5, H2AC8, H4C5, H4C8, H2AC11

Column: 41467_2022_34523_MOESM11_ESM.xlsx-Breast_amp_genes_conf_90-1q23_3
Caption: by tumor type (Fig. 2c, d; Supplementary Figs. 4f, g and 5a–d; Supplementary Data **9**)  Dataset 9
Genes (210): ITLN1, OR6N2, FDPS, UBE2Q1, ATF6, FCRLB, INTS3, LAMTOR2, RAB25, FCRL3, VANGL2, ETV3L, CADM3, PBXIP1, TRIM46, KCNN3, PFDN2, CD1D, HAPLN2, F11R, ATP1A4, KLHDC9, CD5L, PPOX, YY1AP1, SYT11, SLC39A1, INSRR, FCRLA, OR10Z1, EFNA3, GBA1, BGLAP, HAX1, SPTA1, GON4L, MRPL24, PIGM, RHBG, LY9, IL6R, THBS3, CCT3, FCGR3A, CFAP126, SLC27A3, ITLN2, LMNA, ACKR1, DENND4B, APCS, FCRL4, RIT1, NDUFS2, OR10J1, FCRL2, CD1B, EFNA4, NR1I3, KHDC4, OR10X1, DPM3, SLAMF9, USF1, BCAN, B4GALT3, SLAMF1, ARHGAP30, TDRD10, SDHC, DUSP12, OR6N1, NPR1, FCGR2C, PEX19, AIM2, TSACC, POU5F1B, SLC50A1, SCAMP3, NOS1AP, LRRC71, HCN3, USP21, GLMP, TSTD1, OR6K3, OR10J5, MTX1, ASH1L, FLAD1, NUP210L, SHE, SH2D2A, TMEM79, TPM3, CFAP45, FCGR2A, ADAR, GPATCH4, CRTC2, GATAD2B, PRCC, OR6Y1, FCGR2B, METTL25B, APOA2, IQGAP3, LENEP, ADAMTS4, CASQ1, DCAF8, NAXE, ATP1A2, FCER1A, NECTIN4, OR6K6, NHLH1, DAP3, VHLL, UBQLN4, PEA15, CD244, ARHGEF2, PKLR, ZBTB7B, CKS1B, KIRREL1, FCRL6, SHC1, IGSF9, SEMA4A, OR6P1, DCST1, FCRL5, CD1A, ISG20L2, PMF1, SMG5, TOMM40L, SLC25A44, KCNJ10, PYGO2, OR10K2, FCER1G, OR10T2, MSTO1, OLFML2B, PYHIN1, CD48, ENTREP3, JTB, IGSF8, OR10R2, AQP10, VSIG8, FCRL1, RAB13, DUSP23, PMF1-BGLAP, OR6K2, CD84, ATP8B2, CREB3L4, MEF2D, UBAP2L, CHRNB2, SLAMF6, CLK2, RXFP4, HDGF, DEDD, CRABP2, TAGLN2, UFC1, KCNJ9, DCST2, RPS27, CFAP141, CRP, COPA, NES, MUC1, PEAR1, NIT1, PCP4L1, CD1E, SLAMF8, EFNA1, NCSTN, PAQR6, ADAM15, MPZ, RUSC1, CD1C, KRTCAP2, FCGR3B, ARHGEF11, LTAP1, HSPA6, SSR2, MEX3A, NTRK1, TTC24, IFI16, SLAMF7, ETV3, OR10K1, MNDA, PMVK

Column: 41467_2022_34523_MOESM11_ESM.xlsx-Breast_amp_genes_conf_90-20q13_32
Caption: by tumor type (Fig. 2c, d; Supplementary Figs. 4f, g and 5a–d; Supplementary Data **9**)  Dataset 9
Genes (123): PSMA7, UCKL1, TCFL5, PCK1, SRMS, GID8, CHRNA4, ARFRP1, MTG2, TPD52L2, TUBB1, RPS21, MIMS2, SLCO4A1, PEDS1, RGS19, FAM209A, CTCFL, HRH3, PFDN4, ARFGAP1, PRELID3B, SNAI1, EEF1A2, BCAS1, CTSZ, FAM209B, MOCS3, FAM217B, PPP1R3D, PARD6B, CEBPB, RAB22A, MC3R, ZNF831, FNDC11, SLC17A9, ZBP1, COL9A3, ZNF217, SPO11, GATA5, CYP24A1, APCDD1L, TFAP2C, PRPF6, STMN3, ZBTB46, OSBPL2, EDN3, AURKA, NPBWR2, RAE1, KCNG1, SAMD10, ABHD16B, CASS4, PPDPF, ZNF512B, PHACTR3, SALL4, CDH26, LAMA5, YTHDF1, SOX18, DIDO1, CSTF1, DPM1, RBBP8NL, C20orf204, OPRL1, COL20A1, BMP7, LKAAEAR1, CABLES2, DNAJC5, GCNT7, SLC2A4RG, PTK6, PTPN1, VAPB, HELZ2, ADNP, GNAS, BIRC7, ZGPAT, MRGBP, ZFP64, SS18L1, RTEL1, MYT1, NPEPL1, CBLN4, LIME1, TAF4, TCEA2, BHLHE23, PMEPA1, TSHZ2, OGFR, CIMIP1, RBM38, NTSR1, UBE2V1, ADRM1, RIPOR3, ATP5F1E, PCMTD2, SYCP2, LSM14B, NFATC2, STX16, DOK5, BCAS4, KCNQ2, ATP9A, PEDS1-UBE2V1, NELFCD, NKAIN4, CDH4, TNFRSF6B, RTF2, GMEB2

Column: 41467_2022_34523_MOESM11_ESM.xlsx-Breast_amp_genes_conf_90-19q12
Caption: by tumor type (Fig. 2c, d; Supplementary Figs. 4f, g and 5a–d; Supplementary Data **9**)  Dataset 9
Genes (13): ZNF254, CCNE1, RPSA2, UQCRFS1, VSTM2B, PLEKHF1, ZNF536, ZNF681, C19orf12, ZNF726, POP4, URI1, TSHZ3

Column: 41467_2022_34523_MOESM11_ESM.xlsx-Breast_del_genes_conf_90-4p11
Caption: by tumor type (Fig. 2c, d; Supplementary Figs. 4f, g and 5a–d; Supplementary Data **9**)  Dataset 9
Genes (5): SPATA18, CWH43, DCUN1D4, LRRC66, SGCB

Column: 41467_2022_34523_MOESM11_ESM.xlsx-Breast_del_genes_conf_90-19p13_3
Caption: by tumor type (Fig. 2c, d; Supplementary Figs. 4f, g and 5a–d; Supplementary Data **9**)  Dataset 9
Genes (178): OAZ1, APBA3, PLPP2, CACTIN, SHC2, SF3A2, CELF5, TLE2, IZUMO4, FUT6, MIDN, FZR1, PTBP1, BSG, ZNRF4, POLRMT, CIMAP1D, R3HDM4, NDUFS7, HSD11B1L, MBD3, CDC34, TPGS1, GPX4, S1PR4, DUS3L, SH3GL1, C19orf25, ZBTB7A, ADAT3, LONP1, SAFB, RPS15, PLPPR3, SIRT6, GNG7, DAPK3, CFD, CHAF1A, YJU2, FAM174C, AZU1, MATK, NRTN, PRTN3, ADAMTSL5, MEX3D, CAPS, UQCR11, CNN2, ZNF555, GZMM, MOB3A, TLE5, UHRF1, TLE6, PLK5, ZNF57, LRG1, PALM, ZNF556, TICAM1, NCLN, RANBP3, ARID3A, JSRP1, MRPL54, TBXA2R, STAP2, SPMAP2, DAZAP1, FUT3, CSNK1G2, ACSBG2, FSD1, PLIN5, MICOS13, PCSK4, ATP8B3, EBI3, TMEM259, CREB3L3, PRR22, THOP1, RAX2, SCAMP4, RFX2, PLEKHJ1, ONECUT3, ZNF77, TCF3, PIAS4, GIPC3, OR4F17, TMPRSS9, PRSS57, CATSPERD, CIRBP, C2CD4C, NFIC, ZNF554, ARRDC5, EFNA2, MIER2, TJP3, PLIN4, PIP5K1C, MYDGF, DIRAS1, SPPL2B, UBXN6, MFSD12, MADCAM1, GAMT, GNA15, DOHH, APC2, LMNB2, MISP, ABHD17A, PTPRS, ATP5F1D, ANKRD24, HMG20B, RNF126, ABCA7, STK11, POLR2E, LSM7, SMIM24, KDM4B, ZFR2, FGF22, SLC39A3, GNA11, DOT1L, WDR18, SEMA6B, SHD, TIPE1, TEKTIP1, MPND, ATCAY, BTBD2, GADD45B, SBNO2, HCN2, PEAK3, MKNK2, SAFB2, EEF2, SGTA, RPL36, KLF16, TMIGD2, GRIN3B, ARHGAP45, NDUFA11, AP3D1, REEP6, LINGO3, REXO1, HDGFL2, MAP2K2, CBARP, TINCR, DPP9, VMAC, FEM1A, AMH, ELANE, FUT5, NMRK2, PLIN3, KISS1R, FSTL3, MED16, TIMM13

Column: 41467_2022_34523_MOESM11_ESM.xlsx-Breast_del_genes_conf_90-17p11_2_1
Caption: by tumor type (Fig. 2c, d; Supplementary Figs. 4f, g and 5a–d; Supplementary Data **9**)  Dataset 9
Genes (5): DHRS7B, MAP2K3, TMEM11, NATD1, USP22

Column: 41467_2022_34523_MOESM11_ESM.xlsx-Breast_del_genes_conf_90-11q24_1
Caption: by tumor type (Fig. 2c, d; Supplementary Figs. 4f, g and 5a–d; Supplementary Data **9**)  Dataset 9
Genes (214): OR8A1, ST14, ACRV1, OR8B12, C11orf52, ST3GAL4, BCL9L, PATE2, HEPACAM, NXPE1, SCN3B, FDXACB1, SIRAL1, DRD2, PRDM10, H2AX, DDX6, KCNJ5, APOA4, APLP2, SCN2B, CD3G, ADAMTS8, ROBO4, POU2F3, TRAPPC4, TP53AIP1, CDON, OR10G9, PUS3, VSIG2, ATP5MG, NLRX1, SNX19, SLC37A2, PANX3, ZW10, OR8B4, NKAPD1, ZPR1, NTM, NCAM1, TMPRSS5, HYOU1, HMBS, SORL1, OR4D5, MSANTD2, PTS, HOATZ, APOA5, SPA17, GRAMD1B, RPS25, SC5D, THYN1, EI24, ZBTB16, TIMM8B, BCO2, BLID, FEZ1, FLI1, CEP164, CRTAM, ETS1, RPUSD4, NXPE2, PLET1, OR10G4, OAF, FYRD1, PIH1D2, STT3A, OR8G5, HEPN1, VPS26B, LAYN, TMPRSS13, IL18, ADAMTS15, GLB1L2, ARHGEF12, PATE1, CBL, BUD13, NRGN, ABCG4, NXPE4, TIRAP, VWA5A, DRC12, IL10RA, OR8B3, SRPRA, ALG9, HSPA8, TTC12, HTR3A, KMT2A, ARHGAP32, C11orf71, OR8D2, JAML, TAGLN, DIXDC1, TREH, TEX12, HYLS1, MPZL2, C2CD2L, PCSK7, SPATA19, CFAP68, TMEM225, DDX25, THY1, B3GAT1, OPCML, MCAM, ZNF202, GRIK4, GLB1L3, VPS11, DCPS, ACAD8, MFRP, SIDT2, OR8B8, BSX, OR6X1, NECTIN1, SIK3, HSPB2, CCDC15, HTR3B, PATE3, USP2, C1QTNF5, OR10G7, RBM7, RNF26, NFRKB, BACE1, OR8D1, JAM3, CENATAC, APOC3, KIRREL3, TRIM29, OR10S1, TMEM25, TLCD5, FOXRED1, ZBTB44, TBCEL, CLMP, OR8D4, BTG4, HINFP, ROBO3, PPP2R1B, OR6M1, OR8G1, CD3D, OR6T1, USP28, ARCN1, SIAE, CD3E, ESAM, UPK2, CRYAB, REXO2, DSCAML1, ANKK1, TMPRSS4, JHY, TTC36, FXYD6-FXYD2, PKNOX2, NNMT, SCN4B, PATE4, NHERF4, TECTA, KCNJ1, FXYD2, CXCR5, PHLDB1, IFT46, CLDN25, RNF214, DPAGT1, MPZL3, DLAT, IGSF9B, SDHD, UBE4A, BARX2, FOXR1, TMEM45B, TMEM218, UBASH3B, SLC37A4, NCAPD3, CHEK1, OR8B2, FXYD6, CADM1, OR10G8, APOA1, SIK2, PAFAH1B2

Column: 41467_2022_34523_MOESM11_ESM.xlsx-Breast_del_genes_conf_90-2p25_1
Caption: by tumor type (Fig. 2c, d; Supplementary Figs. 4f, g and 5a–d; Supplementary Data **9**)  Dataset 9
Genes (22): MYT1L, SOX11, ACP1, TRAPPC12, TPO, SH3YL1, RSAD2, TMEM18, RNASEH1, KIDINS220, PXDN, ALLC, COLEC11, ALKAL2, FAM110C, ID2, RPS7, ADI1, RNF144A, CMPK2, SNTG2, EIPR1

Column: 41467_2022_34523_MOESM11_ESM.xlsx-Breast_del_genes_conf_90-11p15_4
Caption: by tumor type (Fig. 2c, d; Supplementary Figs. 4f, g and 5a–d; Supplementary Data **9**)  Dataset 9
Genes (885): CSTPP1, C11orf21, SCGB1D1, OR8J3, PACS1, MUS81, OR51S1, EHBP1L1, RAG1, FAU, LDLRAD3, WNT11, OR8U1, TSPAN32, CPT1A, NLRP10, OR51T1, COMMD9, ABCC8, FSHB, AHNAK, ARL2, YPEL4, OR4A15, PPP1R14B, BEST1, ART5, ABTB2, OR5B21, NCR3LG1, OR4C12, UBXN1, OR56A4, C11orf68, ASRGL1, SBF2, CCDC34, OR52N4, OR51A4, OR56A1, PGAP2, SERPING1, RELT, SPINDOC, OR8K5, TUB, PEX16, CTSC, CST6, NEU3, ANO5, THAP12, FAM89B, HBE1, CDC42EP2, MAPK8IP1, OR8H2, MYBPC3, KCNK7, SLCO2B1, DDIAS, CHRM1, EHD1, OR5D14, TTC9C, BTBD10, HBD, ADM, OR5AS1, PSMC3, ATG2A, OR9I1, DCHS1, TNNI2, AQP11, NDUFC2-KCTD14, FHIP1B, PPP2R5B, OR5T2, MRPL17, OR10V1, PHF21A, PSMA1, FAR1, NPAS4, FRMD8, TH, PRMT3, YIF1A, SMTNL1, SAXO4, OR52M1, SF1, OR4X2, SYT12, SF3B2, NUCB2, OR5D18, MRPL49, C11orf96, EED, TMEM126A, TRIM66, ANO1, DENND2B, OR52A5, ALX4, GTF2H1, DKK3, MYRF, IMMP1L, LYVE1, OR52B6, OR8K1, CSRP3, ARL14EP, RTN4RL2, KDM2A, FOLR3, MRPL11, STK33, OSBP, NOX4, HSD17B12, FLRT1, OR5F1, OR4C45, ASCL2, CD44, OR5J2, CYP2R1, TEAD1, DHCR7, GAS2, USH1C, NUDT22, OR51M1, CD6, GLYATL1, TRIM49, TRPT1, HBG2, TMEM134, OR10A3, RASSF10, OR10A2, OR4S1, P2RY6, CATSPERZ, RBM14-RBM4, DAGLA, SPTBN2, RSF1, OR10W1, KRTAP5-1, BTBD18, MS4A6A, NAA40, ARRB1, WDR74, APBB1, KIAA1549L, ZFPL1, KRTAP5-10, CALCB, POLD4, OR10A6, GAL3ST3, RAG2, TMEM132A, CCDC90B, OR2D3, TBC1D10C, OR4D6, NDUFV1, EEF1G, TPH1, PHOX2A, OR51I1, CYB5R2, BANF1, RCE1, CLNS1A, EFEMP2, SERPINH1, PAMR1, SYTL2, PARVA, SLC22A25, CCDC86, FEN1, P2RX3, MS4A15, C11orf58, OR51E1, OR51F2, OR5T1, RBM14, C11orf42, FAM181B, OR8U3, RCN1, KRTAP5-6, CHRDL2, OR5D16, PLAAT5, NRXN2, SLC15A3, RRP8, CNIH2, SLC43A3, OR51A2, OR4P4, IFITM10, CDCA5, CSKMT, USP35, TRIM64C, PRDX5, TMEM223, OR5B12, UEVLD, CAT, ART1, SSRP1, ALG8, TP53I11, CTSD, UNC93B1, TRIM68, IGHMBP2, MS4A6E, GDPD4, PITPNM1, OR4C15, OR52E6, CNTF, KCNE3, COX8A, CCKBR, MTCH2, MUC6, SPON1, OR5M1, OR5AK2, FANCF, PYGM, DCDC1, OR5B17, SPDYC, MPPED2, OR4C13, OR52I2, FOLR2, SLC1A2, RNASEH2C, MRGPRF, OR51L1, ZFP91, VWCE, PDE2A, LPXN, NAV2, FOSL1, OR4B1, MOB2, CTR9, OR9G4, ZNF214, TRIM5, SCGB2A1, CD248, MADD, OR10Q1, TESMIN, NUMA1, EIF3F, OR56A5, CELF1, CPSF7, B3GAT3, OR4C3, BAD, OR2D2, P4HA3, SNX32, NXF1, OR4S2, OR8U8, OR52N5, HPS5, OR5L1, SWAP70, PACSIN3, STARD10, TMEM258, LRRN4CL, HIPK3, MOGAT2, EHF, SPTY2D1, FGF4, GRK2, OR56B4, ZNHIT2, MRPL21, TRMT112, OR6A2, CCDC87, PIK3C2A, PPFIA1, FREY1, OR8I2, CLCF1, OR5P3, OR10AG1, OR51D1, CFL1, IRAG1, ELF5, UCP2, OR52I1, PPP1CA, OR52E4, PRG2, OR51B6, RELA, DEPDC7, F2, CABP2, ACY3, NAALAD2, PRDM11, MAP6, OR4C6, ANAPC15, SCGB1D2, INTS5, FCHSD2, OR51V1, ILK, TSSC4, OR52H1, MUC2, MMP26, RNF121, CLPB, BRMS1, RPS6KB2, DUSP8, OR9G1, TRAF6, BBOX1, TMX2, TNNT3, DLG2, PELI3, CRY2, SLC6A5, TKFC, OR4X1, PPME1, RASGRP2, COPB1, HTATIP2, MS4A7, SCGB1D4, DDB2, CARS1, CTNND1, OR9Q2, INS, CHKA, PLAAT2, CLP1, AMBRA1, NR1H3, KRTAP5-4, LTO1, IFTAP, TIMM10B, OR52K1, TPP1, KCNA4, KRTAP5-3, OR52L1, MYEOV, TMEM86A, KRTAP5-8, OR5M8, SAA2, RAB6A, NLRP14, HIKESHI, PLEKHB1, BBS1, POLA2, MDK, FZD4, LMO2, TOLLIP, KCTD14, OR4C11, FAM111A, SIPA1, SCUBE2, TCP11L1, CTTN, UCP3, LUZP2, CAVIN3, RAB38, NELL1, SELENOH, LMO1, INSC, TRIM64, CCDC89, TMEM138, STIM1, LGR4, TAF6L, PPP6R3, FGF3, HNRNPUL2, MRGPRE, PRSS23, TSG101, KMT5B, DNAJC24, SOX6, TUT1, KRTAP5-7, KLC2, RPS3, TMEM135, KLHL35, KRTAP5-9, ASCL3, FNBP4, TRIM6, OR52B4, OR52J3, KIF18A, EIF3M, ZDHHC5, KCNJ11, SPCS2, MRGPRX3, SLC39A13, PPFIBP2, KCTD21, TRPM5, TRIM49D2, DNAJC4, TCIRG1, TBX10, TSGA10IP, UVRAG, OR5L2, ARAP1, CAPN5, STX5, EMSY, LDHC, ACCSL, LIN7C, OR5M9, SNX15, OR5I1, OR2AG2, ZBTB3, PATL1, KCNK4, MS4A12, SDHAF2, SLC22A6, SAC3D1, MRPL16, ZNF215, RTN3, FKBP2, CDKN1C, CHORDC1, UBQLN3, TCN1, MRGPRD, XRRA1, OR4A5, MS4A4A, OR4C16, OR5M10, AGBL2, SCGB2A2, IGSF22, FJX1, MACROD1, TMEM216, SYT9, LRP4, KAT5, SYT13, SCYL1, NUP160, CNOT12, ZDHHC13, POLR2G, DEFB108B, LRTOMT, MEN1, LRP5, RBMXL2, HBG1, RPS6KA4, LARGE2, EXT2, OR8H1, ZNRD2, FADS3, KBTBD4, NAP1L4, CSTF3, OR5M3, RPL27A, TOP6BL, NAALADL1, PGA3, CNGA4, CABP4, FOLH1, CAPRIN1, GPR137, PRR5L, LRFN4, ROM1, TMEM179B, MRGPRX4, SART1, ATG16L2, MRGPRX2, EIF4G2, RAPSN, OR5B2, FAM168A, SLC5A12, C1QTNF4, EML3, HBB, FAM180B, RBM4, OR56B1, SLC25A45, PRCP, GDPD5, KCNC1, PTPMT1, PDE3B, OR52E2, DDB1, OR4D10, CCND1, GRM5, ACER3, LSP1, CSNK2A3, LRRC55, MTA2, ACP2, UBE2L6, SAAL1, THRSP, OR52A1, CHRNA10, TYR, LGALS12, PAAF1, TRIM6-TRIM34, SPI1, NDUFS3, TPCN2, OR4D11, SLC22A9, B3GNT6, LIPT2, ALDH3B1, API5, ZFTA, TMEM41B, DGKZ, NUDT8, CD5, OR5P2, ZDHHC24, OR5M11, LRRC10B, RAD9A, LTBP3, TSPAN18, MS4A8, TAF10, OR52K2, C11orf24, TM7SF2, HPX, FADS2, CCDC85B, OR52E8, INPPL1, FTH1, RHOD, BRSK2, MICAL2, NADSYN1, MS4A3, POLD3, TIGD3, OR8H3, LDHAL6A, IL18BP, FBXO3, SLC22A12, CTSW, CCDC73, TRIM77, OSBPL5, ARHGAP1, RBM4B, NAT10, OR51G1, OR8J1, DNAJB13, OR5A2, OR52B2, PTPN5, OR2AG1, SLC3A2, CALCA, TRIM34, SAA2-SAA4, C11orf86, STIP1, OR4A47, OR5B3, PGA4, AKIP1, FIBIN, SLC29A2, EIF1AD, OR5A1, OR51A7, SLC22A11, SLC22A24, OMP, AIP, SLC43A1, NDUFS8, ALKBH3, CD81, IGF2, OR5T3, RIC3, FERMT3, OR51Q1, OR51B4, PLEKHA7, PAX6, OOSP2, OVCH2, CREBZF, OR8K3, FADS1, PGA5, LAMTOR1, MS4A14, OR4D9, RCOR2, SLC22A10, VPS37C, NRIP3, SMPD1, OR51G2, TMEM9B, OR5AP2, PDHX, STX3, ACCS, WT1, LRRC4C, MS4A10, MS4A13, MRPL23, DPP3, MAP3K11, OR5D13, NDUFC2, ESRRA, PRRG4, ALDH3B2, OR51E2, USP47, MRPL48, FGF19, ANO3, SVIP, GAL, ARHGEF17, OR5W2, VEGFB, CATSPER1, ME3, TTC17, DTX4, ATG13, BMAL1, OR1S2, TENM4, INCENP, SYVN1, MRGPRX1, PGM2L1, P2RY2, TRIM64B, RRAS2, C2CD3, SHANK2, ZNF408, WEE1, MYO7A, OTUB1, CDC42BPG, AMPD3, MYOD1, ACTN3, FIBP, OR4A16, PLCB3, OR6Q1, SLC67A1, CD82, OR10A4, CKAP5, TMEM151A, DGAT2, ZNF143, MUC15, GNG3, CARNS1, KCNQ1, ZBED5, FAM111B, CCDC88B, PTH, CYB561A3, OR52N1, TMEM109, ANKRD42, MS4A1, OR9G9, MRGPRG, MPEG1, E2F8, KRTAP5-2, OR52N2, TMEM126B, KRTAP5-11, GSTP1, BDNF, TRIM21, OR10A5, OR52W1, SCGB1A1, PTPRCAP, ATL3, LRRC32, PCF11, CORO1B, SAA4, CAPN1, TRIM51, TRIM44, TRIM3, SLC22A8, PLAAT4, ZP1, OR51B2, CCS, UQCC3, RHOG, METTL15, DRAP1, MUC5B, PAK1, CCDC81, CHST1, DNHD1, OR51B5, ANKRD13D, OR1S1, GAB2, ELP4, RPS13, CHRM4, MAP4K2, CCDC83, INS-IGF2, GANAB, OR52D1, GPR152, RAB30, ARFIP2, TIMM10, ARFGAP2, IPO7, PRG3, PTGDR2, DBX1, PLAAT3, DENND5A, PTPRJ, GLYATL2, OR5AR1, QSER1, SYT7, APLNR, DPF2, SLC35C1, OLFML1, PCNX3, BSCL2, LDHA, SERGEF, GPHA2, NUP98, SYT8, OR52R1, APIP, C11orf91, RIN1, RNF141, INTS4, TSKU, MED19, RAB3IL1, PC, OVOL1, CDK2AP2, RNF169, OR9Q1, ZNF195, MS4A5, HARBI1, OR2AT4, GALNT18, C11orf16, NARS2, PHLDA2, PRPF19, FADD, SAA1, MARK2, OR4C46, PICALM, CD59, KRTAP5-5, AAMDC, OR56A3, RRM1, MS4A2, BATF2, CTSF, OR51F1, CREB3L1, RAB1B, GLYAT, SSH3, COA4, OR5AN1, SLC17A6, UBQLNL, OR51I2, MAJIN, TRIM22, FOLR1, UBTFL1, TRIM48
